Paper: PMC8724129
Source: Rummagene, which extracts columns of genes from supplementary tables. Genes are given as human symbols even where the study used another organism, and not in the table's order.

Column: Table_1.xlsx-BRCA_allTF_FCp-Gene
Caption: R package, 295 significantly upregulated and 164 significantly downregulated TFs were screened out ( **Supplemental Table 1**)  Click here for additional data file
Genes (1881): AATF, ABL1, ADNP, ADNP2, AEBP1, AEBP2, AHCTF1, AHDC1, AHR, AIP, AIRE, AKAP8, AKAP8L, AKNA, ALX1, ALX3, ALX4, ANHX, ANKRD1, ANKZF1, APBB1, APC, APEX1, AR, ARGFX, ARHGAP35, ARID1A, ARID1B, ARID2, ARID3A, ARID3B, ARID3C, ARID5A, ARID5B, ARNT, ARNT2, ARX, ASCL1, ASCL2, ASCL3, ASCL4, ASCL5, ASH1L, ASXL1, ATF1, ATF2, ATF3, ATF4, ATF5, ATF6, ATF6B, ATF7, ATM, ATMIN, ATOH1, ATOH7, ATOH8, ATRX, BACH2, BARD1, BARHL1, BARHL2, BARX1, BARX2, BATF, BATF2, BATF3, BAZ2A, BAZ2B, BBX, BCL11A, BCL11B, BCL3, BCL6, BCL6B, BDP1, BHLHA15, BHLHA9, BHLHE22, BHLHE23, BHLHE40, BHLHE41, BIN1, BMAL1, BMAL2, BMI1, BNC1, BNC2, BPTF, BRCA1, BRCA2, BRD7, BRF2, BRIP1, BRPF1, BSX, BTAF1, BTF3, BTG2, CACYBP, CAMTA1, CAMTA2, CARF, CASZ1, CBFA2T3, CBFB, CBX2, CBX5, CBX7, CBX8, CC2D1A, CCDC169-SOHLH2, CCDC17, CDC5L, CDCA7L, CDX1, CDX2, CDX4, CEBPA, CEBPB, CEBPD, CEBPE, CEBPG, CEBPZ, CENPA, CENPB, CENPS, CENPT, CENPX, CGGBP1, CHAMP1, CHCHD3, CHD4, CHD8, CIC, CIITA, CITED2, CLOCK, CNBP, CNOT7, CNOT8, COPS5, CPEB1, CPXCR1, CRABP2, CREB1, CREB3, CREB3L1, CREB3L2, CREB3L3, CREB3L4, CREB5, CREBBP, CREBL2, CREBZF, CREG1, CREM, CRTC1, CRTC3, CRX, CSRNP1, CSRNP2, CSRNP3, CTBP1, CTCF, CTCFL, CTNNB1, CTNNBIP1, CUX1, CUX2, CXXC1, CXXC4, CXXC5, CYP26A1, DACH1, DACH2, DBP, DBX1, DBX2, DDB1, DDB2, DDIT3, DDX5, DEAF1, DEDD, DEK, DENND4A, DLX1, DLX2, DLX3, DLX4, DLX5, DLX6, DMAP1, DMBX1, DMRT1, DMRT2, DMRT3, DMRTA1, DMRTA2, DMRTB1, DMRTC2, DMTF1, DNMT1, DNMT3A, DNMT3L, DNTTIP1, DOT1L, DPF1, DPF3, DPRX, DR1, DRAP1, DRGX, DUX4, DUXA, DZIP1, E2F1, E2F2, E2F3, E2F4, E2F5, E2F6, E2F7, E2F8, E4F1, EAF1, EAPP, EBF1, EBF2, EBF3, EBF4, ECD, EEA1, EED, EGF, EGR1, EGR2, EGR3, EGR4, EHF, EHMT2, EIF2AK2, EIF4EBP1, ELF1, ELF2, ELF3, ELF4, ELF5, ELK1, ELK3, ELK4, ELL, EMX1, EMX2, EN1, EN2, ENO1, EOMES, EP300, EPAS1, ERCC2, ERF, ERG, ESR1, ESR2, ESRRA, ESRRB, ESRRG, ESX1, ETS1, ETS2, ETV1, ETV2, ETV3, ETV3L, ETV4, ETV5, ETV6, ETV7, EVX1, EVX2, EWSR1, EZH2, FAM170A, FBXL19, FERD3L, FEV, FEZF1, FEZF2, FHL2, FIGLA, FIZ1, FLI1, FLYWCH1, FOS, FOSB, FOSL1, FOSL2, FOXA1, FOXA2, FOXA3, FOXB1, FOXB2, FOXC1, FOXC2, FOXD1, FOXD2, FOXD3, FOXD4, FOXD4L1, FOXD4L3, FOXD4L4, FOXD4L5, FOXD4L6, FOXE1, FOXE3, FOXF1, FOXF2, FOXG1, FOXH1, FOXI1, FOXI2, FOXI3, FOXJ1, FOXJ2, FOXJ3, FOXK1, FOXK2, FOXL1, FOXL2, FOXM1, FOXN1, FOXN2, FOXN3, FOXN4, FOXO1, FOXO3, FOXO4, FOXO6, FOXP1, FOXP2, FOXP3, FOXP4, FOXQ1, FOXR1, FOXR2, FOXS1, FUBP1, FUBP3, FUS, GABPA, GABPB1, GABPB2, GATA1, GATA2, GATA3, GATA4, GATA5, GATA6, GATAD2A, GATAD2B, GBX1, GBX2, GCM1, GCM2, GFI1, GFI1B, GLI1, GLI2, GLI3, GLI4, GLIS1, GLIS2, GLIS3, GLMP, GLYR1, GMEB1, GMEB2, GPBP1, GPBP1L1, GRHL1, GRHL2, GRHL3, GSC, GSC2, GSX1, GSX2, GTF2A1, GTF2A2, GTF2B, GTF2F1, GTF2I, GTF2IRD1, GTF2IRD2, GTF2IRD2B, GTF3A, GZF1, HAND1, HAND2, HAX1, HBP1, HCFC1, HDAC1, HDAC10, HDAC11, HDAC2, HDAC3, HDAC4, HDAC5, HDAC7, HDAC9, HDGF, HDX, HELT, HES1, HES2, HES3, HES4, HES5, HES6, HES7, HESX1, HEXIM1, HEY1, HEY2, HEYL, HHEX, HIC1, HIC2, HIF1A, HIF3A, HINFP, HIPK2, HIRA, HIVEP1, HIVEP2, HIVEP3, HLF, HLTF, HLX, HMBOX1, HMG20A, HMG20B, HMGA1, HMGA2, HMGB2, HMGN1, HMGN3, HMX1, HMX2, HMX3, HNF1A, HNF1B, HNF4A, HNF4G, HNRNPD, HNRNPK, HNRNPR, HOMEZ, HOPX, HOXA1, HOXA10, HOXA11, HOXA13, HOXA2, HOXA3, HOXA4, HOXA5, HOXA6, HOXA7, HOXA9, HOXB1, HOXB13, HOXB2, HOXB3, HOXB4, HOXB5, HOXB6, HOXB7, HOXB8, HOXB9, HOXC10, HOXC11, HOXC12, HOXC13, HOXC4, HOXC5, HOXC6, HOXC8, HOXC9, HOXD1, HOXD10, HOXD11, HOXD12, HOXD13, HOXD3, HOXD4, HOXD8, HOXD9, HR, HSF1, HSF2, HSF4, HSF5, HSFX1, HSFX2, HTATIP2, ID1, ID2, ID3, ID4, IFI16, IKBKB, IKZF1, IKZF2, IKZF3, IKZF4, IKZF5, IL10, ILF2, ILF3, ING1, ING2, ING4, INSM1, INSM2, IRF1, IRF2, IRF3, IRF4, IRF5, IRF6, IRF7, IRF8, IRF9, IRX1, IRX2, IRX3, IRX4, IRX5, IRX6, ISL1, ISL2, ISX, JARID2, JAZF1, JDP2, JRK, JRKL, JUN, JUNB, JUND, KAT2B, KAT5, KAT6A, KAT7, KCMF1, KCNIP3, KDM2A, KDM2B, KDM4B, KDM4C, KDM5B, KHDRBS1, KHSRP, KIN, KLF1, KLF10, KLF11, KLF12, KLF13, KLF14, KLF15, KLF16, KLF17, KLF2, KLF3, KLF4, KLF5, KLF6, KLF7, KLF8, KLF9, KMT2A, KMT2B, L3MBTL1, L3MBTL3, L3MBTL4, LBX1, LBX2, LCOR, LCORL, LDB1, LEF1, LEUTX, LHX1, LHX2, LHX3, LHX4, LHX5, LHX6, LHX8, LHX9, LIMD1, LIN28A, LIN28B, LIN54, LMO2, LMO3, LMO4, LMX1A, LMX1B, LRRFIP1, LTF, LYL1, MAF, MAFA, MAFB, MAFF, MAFG, MAFK, MAL, MAML1, MAPK14, MAX, MAZ, MBD1, MBD2, MBD3, MBD4, MBD6, MBNL2, MCM2, MCM5, MDM2, MDM4, MECOM, MECP2, MED1, MED15, MED23, MEF2A, MEF2C, MEF2D, MEIS1, MEIS2, MEIS3, MEN1, MEOX1, MEOX2, MESP1, MESP2, MGA, MIB2, MIF, MITF, MIXL1, MKX, MLLT10, MLLT3, MLX, MLXIP, MLXIPL, MNT, MNX1, MSANTD1, MSANTD3, MSANTD4, MSC, MSGN1, MSX1, MSX2, MTA1, MTA2, MTA3, MTERF1, MTERF2, MTERF3, MTERF4, MTF1, MTF2, MXD1, MXD3, MXD4, MXI1, MYB, MYBBP1A, MYBL1, MYBL2, MYC, MYCL, MYCN, MYF5, MYF6, MYNN, MYOCD, MYOD1, MYOG, MYPOP, MYRF, MYRFL, MYSM1, MYT1, MYT1L, MZF1, NAB1, NAB2, NACC2, NAIF1, NANOG, NANOGNB, NANOGP8, NCOA1, NCOA2, NCOA3, NCOA4, NCOA6, NCOR1, NCOR2, NELFB, NELFCD, NEUROD1, NEUROD2, NEUROD4, NEUROD6, NEUROG1, NEUROG2, NEUROG3, NF1, NFAT5, NFATC1, NFATC2, NFATC3, NFATC4, NFE2, NFE2L1, NFE2L2, NFE2L3, NFIA, NFIB, NFIC, NFIL3, NFIX, NFKB1, NFKB2, NFKBIA, NFKBIB, NFKBIZ, NFRKB, NFX1, NFXL1, NFYA, NFYB, NFYC, NHLH1, NHLH2, NKRF, NKX1-1, NKX1-2, NKX2-1, NKX2-2, NKX2-3, NKX2-4, NKX2-5, NKX2-6, NKX2-8, NKX3-1, NKX3-2, NKX6-1, NKX6-2, NKX6-3, NME2, NOBOX, NONO, NOTCH3, NOTO, NPAS1, NPAS2, NPAS3, NPAS4, NPM1, NR0B1, NR0B2, NR1D1, NR1D2, NR1H2, NR1H3, NR1H4, NR1I2, NR1I3, NR2C1, NR2C2, NR2E1, NR2E3, NR2F1, NR2F2, NR2F6, NR3C1, NR3C2, NR4A1, NR4A2, NR4A3, NR5A1, NR5A2, NR6A1, NRF1, NRIP1, NRL, NUPR1, OLIG1, OLIG2, OLIG3, ONECUT1, ONECUT2, ONECUT3, OR5I1, OSR1, OSR2, OTP, OTX1, OTX2, OVOL1, OVOL2, OVOL3, PA2G4, PARP1, PATZ1, PAWR, PAX1, PAX2, PAX3, PAX4, PAX5, PAX6, PAX7, PAX8, PAX9, PBX1, PBX2, PBX3, PBX4, PCBD1, PCBP1, PCGF2, PCGF6, PDCD11, PDX1, PEG3, PER1, PER2, PGR, PHB2, PHF1, PHF10, PHF19, PHF20, PHF21A, PHF8, PHOX2A, PHOX2B, PIAS1, PIAS2, PIAS3, PIAS4, PIN1, PIR, PITX1, PITX2, PITX3, PKNOX1, PKNOX2, PLAG1, PLAGL1, PLAGL2, PLAU, PLSCR1, PML, POGK, POLR1A, POLR1H, POU1F1, POU2AF1, POU2F1, POU2F2, POU2F3, POU3F1, POU3F2, POU3F3, POU3F4, POU4F1, POU4F2, POU4F3, POU5F1, POU5F1B, POU5F2, POU6F1, POU6F2, PPARA, PPARD, PPARG, PPARGC1A, PRDM1, PRDM10, PRDM12, PRDM13, PRDM14, PRDM15, PRDM16, PRDM2, PRDM4, PRDM5, PRDM6, PRDM8, PRDM9, PREB, PRMT3, PROP1, PROX1, PROX2, PRR12, PRRX1, PRRX2, PTF1A, PTMA, PTTG1, PURA, PURB, PURG, RAD51, RAG1, RARA, RARB, RARG, RAX, RAX2, RB1, RB1CC1, RBAK, RBBP7, RBCK1, RBL1, RBL2, RBMX, RBPJ, RBPJL, RBSN, REL, RELA, RELB, REPIN1, REST, REXO4, RFX1, RFX2, RFX3, RFX4, RFX5, RFX6, RFX7, RFX8, RFXANK, RFXAP, RHOXF1, RHOXF2, RHOXF2B, RLF, RNF14, RORA, RORB, RORC, RREB1, RUNX1T1, RUNX2, RUNX3, RUVBL1, RXRA, RXRB, RXRG, SAFB, SAFB2, SALL1, SALL2, SALL3, SALL4, SAMD9L, SATB1, SATB2, SCAND1, SCAND3, SCD5, SCMH1, SCML4, SCRT1, SCRT2, SCX, SEBOX, SEC14L2, SERTAD1, SETBP1, SETDB1, SETDB2, SF1, SFPQ, SGSM2, SHOX, SHOX2, SIM1, SIM2, SIN3A, SIRT1, SIRT2, SIRT3, SIX1, SIX2, SIX3, SIX4, SIX5, SIX6, SKI, SKIL, SKOR1, SKOR2, SLA2, SLC2A4RG, SMAD1, SMAD2, SMAD3, SMAD4, SMAD5, SMAD7, SMAD9, SMARCA1, SMARCA2, SMARCA4, SMARCB1, SMG6, SMURF2, SMYD3, SNAI1, SNAI2, SNAI3, SNAPC2, SNAPC4, SNAPC5, SND1, SNIP1, SNW1, SOHLH1, SOHLH2, SON, SOX1, SOX11, SOX12, SOX13, SOX14, SOX15, SOX17, SOX18, SOX2, SOX21, SOX3, SOX30, SOX4, SOX5, SOX6, SOX7, SOX8, SOX9, SP1, SP100, SP110, SP140, SP140L, SP2, SP3, SP4, SP5, SP6, SP7, SP8, SP9, SPDEF, SPEN, SPI1, SPIB, SPIC, SPZ1, SRCAP, SREBF1, SREBF2, SRF, SRSF1, SRY, SSB, SSX2, ST18, STAT1, STAT2, STAT3, STAT4, STAT5A, STAT5B, STAT6, SUGP1, SUPT3H, SUZ12, TAF1, TAF4, TAF5, TAL1, TAL2, TBC1D22A, TBL1X, TBP, TBPL1, TBPL2, TBR1, TBX1, TBX10, TBX15, TBX18, TBX19, TBX2, TBX20, TBX21, TBX22, TBX3, TBX4, TBX5, TBX6, TCF12, TCF15, TCF19, TCF20, TCF21, TCF23, TCF24, TCF3, TCF4, TCF7, TCF7L1, TCF7L2, TCFL5, TEAD1, TEAD2, TEAD3, TEAD4, TEF, TERB1, TERF1, TERF2, TET1, TET2, TET3, TFAP2A, TFAP2B, TFAP2C, TFAP2D, TFAP2E, TFAP4, TFCP2, TFCP2L1, TFDP1, TFDP2, TFDP3, TFE3, TFEB, TFEC, TFPT, TGIF1, TGIF2, TGIF2LX, TGIF2LY, THAP1, THAP10, THAP11, THAP12, THAP2, THAP3, THAP4, THAP5, THAP6, THAP7, THAP8, THAP9, THRA, THRB, THYN1, TIAL1, TIGD1, TIGD2, TIGD3, TIGD4, TIGD5, TIGD6, TIGD7, TLE3, TLX1, TLX2, TLX3, TMF1, TNFAIP3, TOB1, TOP2B, TOPORS, TP53, TP53BP1, TP63, TP73, TPRX1, TRAF4, TRAF6, TRAFD1, TRERF1, TRIB3, TRIM16, TRIM22, TRIM25, TRIM28, TRIP6, TRPS1, TRRAP, TSC22D1, TSC22D3, TSG101, TSHZ1, TSHZ2, TSHZ3, TTF1, TTF2, TWIST1, TWIST2, UBP1, UBTF, UHRF1, UNCX, UPF1, UPF2, URI1, USF1, USF2, USF3, UTF1, VAX1, VAX2, VDR, VENTX, VEZF1, VHL, VSX1, VSX2, WDR5, WIZ, WT1, WWP1, WWTR1, XPA, XPC, XRCC5, XRCC6, YBX1, YBX2, YBX3, YEATS4, YY1, YY2, ZBED1, ZBED11, ZBED2, ZBED3, ZBED4, ZBED5, ZBED6, ZBTB1, ZBTB10, ZBTB11, ZBTB12, ZBTB14, ZBTB16, ZBTB17, ZBTB18, ZBTB2, ZBTB20, ZBTB21, ZBTB22, ZBTB24, ZBTB25, ZBTB26, ZBTB3, ZBTB32, ZBTB33, ZBTB34, ZBTB35, ZBTB37, ZBTB38, ZBTB39, ZBTB4, ZBTB40, ZBTB41, ZBTB42, ZBTB43, ZBTB44, ZBTB45, ZBTB46, ZBTB47, ZBTB48, ZBTB49, ZBTB5, ZBTB6, ZBTB7A, ZBTB7B, ZBTB7C, ZBTB8A, ZBTB8B, ZBTB9, ZC3H8, ZEB1, ZEB2, ZFAT, ZFHX2, ZFHX3, ZFHX4, ZFP1, ZFP14, ZFP2, ZFP28, ZFP3, ZFP30, ZFP36, ZFP36L1, ZFP37, ZFP41, ZFP42, ZFP57, ZFP62, ZFP64, ZFP69, ZFP69B, ZFP82, ZFP90, ZFP91, ZFP92, ZFPM1, ZFPM2, ZFTA, ZFX, ZFY, ZGLP1, ZGPAT, ZHX1, ZHX2, ZHX3, ZIC1, ZIC2, ZIC3, ZIC4, ZIC5, ZIK1, ZIM2, ZIM3, ZKSCAN1, ZKSCAN2, ZKSCAN3, ZKSCAN4, ZKSCAN5, ZKSCAN7, ZKSCAN8, ZMAT1, ZMAT4, ZMYND11, ZNF10, ZNF100, ZNF101, ZNF107, ZNF112, ZNF114, ZNF12, ZNF121, ZNF124, ZNF132, ZNF133, ZNF134, ZNF135, ZNF136, ZNF138, ZNF14, ZNF140, ZNF141, ZNF142, ZNF143, ZNF146, ZNF148, ZNF154, ZNF155, ZNF157, ZNF16, ZNF160, ZNF165, ZNF169, ZNF17, ZNF174, ZNF175, ZNF177, ZNF18, ZNF180, ZNF181, ZNF182, ZNF184, ZNF189, ZNF19, ZNF195, ZNF2, ZNF20, ZNF200, ZNF202, ZNF205, ZNF207, ZNF208, ZNF211, ZNF212, ZNF213, ZNF214, ZNF215, ZNF217, ZNF219, ZNF22, ZNF221, ZNF222, ZNF223, ZNF224, ZNF225, ZNF226, ZNF227, ZNF229, ZNF23, ZNF230, ZNF232, ZNF233, ZNF234, ZNF235, ZNF236, ZNF239, ZNF24, ZNF248, ZNF25, ZNF250, ZNF251, ZNF253, ZNF254, ZNF256, ZNF257, ZNF26, ZNF260, ZNF263, ZNF264, ZNF266, ZNF267, ZNF268, ZNF273, ZNF274, ZNF276, ZNF277, ZNF28, ZNF280A, ZNF280B, ZNF280C, ZNF280D, ZNF281, ZNF282, ZNF283, ZNF284, ZNF285, ZNF286A, ZNF287, ZNF292, ZNF296, ZNF3, ZNF30, ZNF300, ZNF302, ZNF304, ZNF311, ZNF316, ZNF317, ZNF318, ZNF319, ZNF32, ZNF320, ZNF322, ZNF324, ZNF324B, ZNF326, ZNF329, ZNF331, ZNF333, ZNF334, ZNF335, ZNF337, ZNF33A, ZNF33B, ZNF34, ZNF341, ZNF343, ZNF345, ZNF346, ZNF347, ZNF35, ZNF350, ZNF354A, ZNF354B, ZNF354C, ZNF358, ZNF362, ZNF365, ZNF366, ZNF367, ZNF37A, ZNF382, ZNF383, ZNF384, ZNF385A, ZNF385B, ZNF385C, ZNF385D, ZNF391, ZNF394, ZNF395, ZNF396, ZNF397, ZNF398, ZNF404, ZNF407, ZNF408, ZNF41, ZNF410, ZNF414, ZNF415, ZNF416, ZNF417, ZNF418, ZNF419, ZNF420, ZNF423, ZNF425, ZNF426, ZNF428, ZNF429, ZNF43, ZNF430, ZNF431, ZNF432, ZNF433, ZNF436, ZNF438, ZNF439, ZNF44, ZNF440, ZNF441, ZNF442, ZNF443, ZNF444, ZNF445, ZNF446, ZNF449, ZNF45, ZNF451, ZNF454, ZNF460, ZNF461, ZNF462, ZNF467, ZNF469, ZNF470, ZNF471, ZNF473, ZNF474, ZNF479, ZNF48, ZNF480, ZNF483, ZNF484, ZNF485, ZNF486, ZNF487, ZNF488, ZNF490, ZNF491, ZNF492, ZNF493, ZNF496, ZNF497, ZNF500, ZNF501, ZNF502, ZNF503, ZNF506, ZNF507, ZNF510, ZNF511, ZNF512, ZNF512B, ZNF513, ZNF514, ZNF516, ZNF517, ZNF518A, ZNF518B, ZNF519, ZNF521, ZNF524, ZNF525, ZNF526, ZNF527, ZNF528, ZNF529, ZNF530, ZNF532, ZNF534, ZNF536, ZNF540, ZNF541, ZNF543, ZNF544, ZNF546, ZNF547, ZNF548, ZNF549, ZNF550, ZNF551, ZNF552, ZNF554, ZNF555, ZNF556, ZNF557, ZNF558, ZNF559, ZNF560, ZNF561, ZNF562, ZNF563, ZNF564, ZNF565, ZNF566, ZNF567, ZNF568, ZNF569, ZNF57, ZNF570, ZNF571, ZNF572, ZNF573, ZNF574, ZNF575, ZNF576, ZNF577, ZNF578, ZNF579, ZNF580, ZNF581, ZNF582, ZNF583, ZNF584, ZNF585A, ZNF585B, ZNF586, ZNF587, ZNF587B, ZNF589, ZNF592, ZNF594, ZNF595, ZNF596, ZNF597, ZNF598, ZNF599, ZNF600, ZNF605, ZNF606, ZNF607, ZNF608, ZNF609, ZNF610, ZNF611, ZNF613, ZNF614, ZNF615, ZNF616, ZNF618, ZNF619, ZNF620, ZNF621, ZNF623, ZNF624, ZNF625, ZNF626, ZNF627, ZNF628, ZNF629, ZNF630, ZNF639, ZNF641, ZNF644, ZNF646, ZNF648, ZNF649, ZNF652, ZNF653, ZNF654, ZNF655, ZNF658, ZNF66, ZNF660, ZNF662, ZNF664, ZNF665, ZNF667, ZNF668, ZNF669, ZNF670, ZNF671, ZNF672, ZNF674, ZNF675, ZNF676, ZNF677, ZNF678, ZNF679, ZNF680, ZNF681, ZNF682, ZNF683, ZNF684, ZNF687, ZNF688, ZNF689, ZNF69, ZNF691, ZNF692, ZNF695, ZNF696, ZNF697, ZNF699, ZNF7, ZNF70, ZNF700, ZNF701, ZNF703, ZNF704, ZNF705A, ZNF705B, ZNF705D, ZNF705G, ZNF706, ZNF708, ZNF709, ZNF71, ZNF710, ZNF711, ZNF713, ZNF714, ZNF716, ZNF717, ZNF718, ZNF721, ZNF724, ZNF726, ZNF727, ZNF728, ZNF729, ZNF730, ZNF732, ZNF735, ZNF736, ZNF737, ZNF74, ZNF740, ZNF746, ZNF747, ZNF749, ZNF750, ZNF75A, ZNF75D, ZNF76, ZNF763, ZNF764, ZNF765, ZNF766, ZNF768, ZNF77, ZNF770, ZNF771, ZNF772, ZNF773, ZNF774, ZNF775, ZNF776, ZNF777, ZNF778, ZNF780A, ZNF780B, ZNF782, ZNF783, ZNF784, ZNF785, ZNF786, ZNF787, ZNF789, ZNF79, ZNF790, ZNF791, ZNF792, ZNF793, ZNF799, ZNF8, ZNF80, ZNF800, ZNF804A, ZNF804B, ZNF805, ZNF808, ZNF81, ZNF813, ZNF814, ZNF816, ZNF821, ZNF823, ZNF827, ZNF829, ZNF83, ZNF830, ZNF831, ZNF835, ZNF836, ZNF837, ZNF84, ZNF841, ZNF843, ZNF844, ZNF845, ZNF85, ZNF850, ZNF852, ZNF853, ZNF860, ZNF865, ZNF878, ZNF879, ZNF880, ZNF888, ZNF891, ZNF90, ZNF91, ZNF92, ZNF93, ZNF98, ZNF99, ZSCAN1, ZSCAN10, ZSCAN12, ZSCAN16, ZSCAN18, ZSCAN2, ZSCAN20, ZSCAN21, ZSCAN22, ZSCAN23, ZSCAN25, ZSCAN26, ZSCAN29, ZSCAN30, ZSCAN31, ZSCAN32, ZSCAN4, ZSCAN5B, ZSCAN5C, ZSCAN9, ZXDA, ZXDB, ZXDC, ZZZ3

Column: Table_1.xlsx-BRCA_upTF_FC2-Gene
Caption: R package, 295 significantly upregulated and 164 significantly downregulated TFs were screened out ( **Supplemental Table 1**)  Click here for additional data file
Genes (293): AEBP1, ALX3, ANKRD1, ARNT2, ARX, ASCL1, ASCL2, ASCL4, ASCL5, BARD1, BARHL1, BARHL2, BARX1, BATF, BATF2, BCL3, BHLHA15, BRCA1, BRCA2, BRIP1, CBX2, CBX8, CDX2, CEBPE, CENPA, CENPS, CENPX, CRABP2, CREB3L1, CREB3L3, CREB3L4, DLX1, DLX2, DLX3, DLX4, DLX5, DLX6, DMBX1, DMRT1, DMRTA2, DMRTC2, DNMT1, DNMT3L, DPF1, DRAP1, DRGX, E2F1, E2F2, E2F5, E2F7, E2F8, E4F1, EGR4, EIF4EBP1, EMX1, EN1, EN2, EOMES, ESR1, ESX1, ETV7, EVX1, EZH2, FBXL19, FEZF1, FOXA1, FOXA2, FOXA3, FOXD1, FOXD2, FOXD3, FOXD4, FOXD4L1, FOXD4L3, FOXD4L4, FOXD4L6, FOXE3, FOXG1, FOXH1, FOXI3, FOXJ1, FOXM1, FOXN4, FOXO6, FOXP3, FOXS1, GATA3, GATA4, GATA5, GBX2, GCM1, GRHL3, GTF2IRD1, HAND1, HDAC11, HDGF, HELT, HES2, HES4, HES6, HES7, HMG20B, HMGA1, HMGA2, HMGB2, HMX1, HMX2, HMX3, HNF4A, HOPX, HOXA11, HOXB1, HOXB13, HOXB2, HOXB5, HOXB6, HOXB9, HOXC10, HOXC11, HOXC12, HOXC13, HOXC4, HOXD12, HOXD13, IKZF3, INSM1, INSM2, IRF7, IRX5, ISL2, ISX, KDM4B, KDM5B, KLF1, KLF17, LBX1, LBX2, LEF1, LHX1, LHX2, LHX3, LHX5, LHX8, LHX9, LIN28A, LIN28B, MAFA, MAZ, MCM2, MEIS3, MESP2, MIF, MKX, MNX1, MXD3, MYB, MYBL1, MYBL2, MYCN, MYOD1, MYOG, MYRFL, MYT1, NANOGNB, NEUROD1, NEUROD4, NEUROG3, NFE2, NFE2L3, NKX1-2, NKX2-2, NKX2-3, NKX2-5, NKX3-2, NKX6-1, NPAS1, NR2F6, OLIG1, OLIG2, ONECUT1, ONECUT2, OTP, OTX1, OTX2, OVOL1, PARP1, PAX1, PAX2, PAX5, PAX7, PAX9, PCGF2, PDX1, PHOX2B, PITX1, PLAU, POU3F2, POU4F1, POU4F3, PRDM12, PRDM13, PROP1, PTTG1, RAD51, RARA, RAX, RBPJL, RUNX2, RUVBL1, SALL3, SALL4, SCAND1, SCRT1, SCRT2, SCX, SIM2, SIX2, SIX3, SIX4, SIX6, SMYD3, SOHLH1, SOX11, SOX12, SOX14, SOX2, SOX3, SP140, SP5, SP8, SPDEF, SPIB, SPIC, SREBF1, STAT1, TAL2, TBR1, TBX1, TBX10, TBX20, TCF19, TCF24, TEAD4, TFPT, TGIF2LX, TIGD3, TIGD5, TLE3, TLX1, TLX2, TLX3, TRAF4, TRERF1, TRIB3, TRPS1, UHRF1, VAX1, VAX2, WT1, ZBED2, ZBTB12, ZBTB32, ZBTB42, ZFP42, ZFPM1, ZIC1, ZIC2, ZIC3, ZIC4, ZIC5, ZMAT4, ZNF239, ZNF280A, ZNF296, ZNF367, ZNF467, ZNF469, ZNF48, ZNF552, ZNF560, ZNF587, ZNF668, ZNF681, ZNF695, ZNF703, ZNF716, ZNF724, ZNF726, ZNF729, ZNF730, ZNF80, ZSCAN1, ZSCAN10

Column: Table_1.xlsx-BRCA_downTF_FC2-Gene
Caption: R package, 295 significantly upregulated and 164 significantly downregulated TFs were screened out ( **Supplemental Table 1**)  Click here for additional data file
Genes (163): ALX4, ARID5A, ARID5B, ATF3, ATOH8, BACH2, BCL6, BHLHE41, BIN1, BNC1, CBX7, CCDC169-SOHLH2, CEBPA, CPEB1, CREB5, CSRNP1, CSRNP3, DBX2, DMRT2, DMRT3, DPRX, DUXA, EBF1, EBF2, EBF3, EGF, EGR1, EGR2, EGR3, ELF5, EMX2, EPAS1, ERG, ESR2, ETS2, ETV1, ETV3L, ETV5, FEZF2, FIGLA, FLI1, FOS, FOSB, FOXI2, FOXN2, FOXN3, FOXO1, FOXO4, FOXP2, HIF3A, HLF, HOXA10, HOXA2, HOXA3, HOXA4, HOXA5, HOXA6, HOXA7, HOXA9, HOXD3, ID1, ID4, IRX1, IRX6, JUN, KAT2B, KLF10, KLF11, KLF14, KLF15, KLF2, KLF4, KLF6, KLF8, KLF9, LHX6, LMO2, LMO3, LMX1A, MAF, MAFF, MBNL2, MECOM, MEF2C, MEIS2, MEOX1, MEOX2, MITF, MLXIPL, MSX1, MYOCD, NFAT5, NFIB, NPAS3, NPAS4, NR3C1, NR3C2, NR4A1, NR4A3, NR5A2, OSR1, PAX3, PER1, PER2, PKNOX2, PLAGL1, POU3F3, POU6F1, PPARA, PPARG, PPARGC1A, PRDM16, PRDM5, PRDM8, PROX1, PTF1A, RAX2, RFX6, RHOXF1, RUNX1T1, RXRG, SATB1, SHOX, SIM1, SMAD9, SOX17, SOX5, SOX7, STAT5A, STAT5B, TAL1, TBX15, TBX18, TCF15, TCF21, TCF7L2, TEAD1, TEF, THRB, TP63, TSHZ2, TWIST1, TWIST2, ZBTB16, ZEB1, ZEB2, ZFHX4, ZFP36, ZFPM2, ZNF154, ZNF366, ZNF423, ZNF462, ZNF471, ZNF483, ZNF502, ZNF662, ZNF676, ZNF677, ZNF727, ZNF728, ZSCAN23, ZSCAN4

Column: Table_3.xlsx-Yellow_gene_ID-Gene
Caption: was used for further analysis. The TFs in the yellow module are listed in **Supplemental Table 3**  Click here for additional data file
Genes (120): ALX3, BARD1, BMAL2, BRCA1, BRCA2, BRIP1, CACYBP, CBX2, CDCA7L, CENPA, CHCHD3, COPS5, DEK, DLX5, DLX6, DMBX1, DMRT1, DNMT3A, DPF1, E2F1, E2F2, E2F3, E2F5, E2F7, E2F8, EED, ELK1, EN1, ENO1, ETV4, EZH2, FOXI3, FOXK2, FOXL1, FOXM1, FOXP4, GLMP, GRHL3, HDAC2, HDGF, HMGA1, HMGB2, HMGN3, HNRNPD, HR, HTATIP2, ILF2, KHDRBS1, KIN, KLF1, LHX2, MBD4, MCM2, MCM5, MSANTD3, MTA2, MTERF3, MYBL1, MYBL2, MYRF, NELFCD, NFYA, NHLH1, NKRF, NKX1-2, NKX2-5, NONO, NPM1, OTX1, PARP1, PCGF6, PDCD11, PHF19, POGK, POU4F1, PRDM13, PRMT3, PTMA, PTTG1, RAD51, RAX, RBL1, RUVBL1, SFPQ, SIM2, SIX3, SOX11, SOX4, SRSF1, TBPL1, TCF19, TCFL5, TEAD2, TEAD4, TET3, TFDP1, TGIF2, TIGD1, TLX1, TLX3, TRIM16, TTF2, UHRF1, XRCC6, ZBED4, ZIC1, ZIC4, ZIC5, ZNF165, ZNF250, ZNF280A, ZNF280B, ZNF354A, ZNF367, ZNF492, ZNF695, ZNF7, ZNF706, ZNF843, ZNF93

Column: Table_5.xlsx-TF-targets_gene-TF
Caption: prognostic TFs, the TRRUST database was used to construct a TF regulatory network ( **Supplemental Table 5**)  Click here for additional data file
Genes (7): COPS5, HDAC2, HNRNPD, NONO, PTMA, SIM2, TBPL1

Column: Table_5.xlsx-TF-targets_gene-Target
Caption: prognostic TFs, the TRRUST database was used to construct a TF regulatory network ( **Supplemental Table 5**)  Click here for additional data file
Genes (36): ALOX5, APAF1, BCL2, BMP7, CAD, CASP3, CCL2, CCNE1, CD1D, CDH1, CDKN1A, CDKN1B, COL1A2, CXCL8, DNMT1, GRM2, IDO1, IDO2, IGF1, KLF2, KLF4, MIA, MUC5AC, MYC, MYCN, NF1, PHB1, PRKN, SNAI2, SP1, TGFBR2, TLR9, TNFSF10, TP63, TWIST1, VEGFA
